Paper: PMC7047281
Gene lists read by software from the paper's tables and supplementary files (Rummagene). Names were converted to human gene symbols, whatever the organism studied; row order is not kept.

Column: DataSheet_1.docx-2-Gene_Name
Caption: by one experienced pathologist and the clinical information of all individuals is listed in **Table S1**  Click here for additional data file
Genes (12): CPSF1 CPSF3 CPSF7 CSTF2 CSTF3 MTPAP NUDT21 PABPN1 PCF11 SYMPK TENT2 TUT1

Column: DataSheet_1.docx-3-Target_Gene
Caption: by one experienced pathologist and the clinical information of all individuals is listed in **Table S1**  Click here for additional data file
Genes (54): ABI2 APP BCLAF1 BPNT2 CALM1 CANX CCND2 CNN3 CTDSPL DGAT1 DROSHA DSG2 EML4 FOS FYRD1 GFPT1 GOLM1 GSPT1 HNRNPA2B1 HSD17B11 IGFBP7 IRF2BP2 IVNS1ABP KIF5B KLF5 LONP2 MARCKS MLEC MRPS10 NPTN NT5DC1 NUCKS1 OXCT1 PDIA6 POLR2K PPIA PPP1CB PTP4A1 RBM3 RRBP1 RTN4 SET SLC44A1 SRI SRSF7 SSR3 TIMP3 TMED4 TMEM59 TNPO1 TXNIP USP22 USP9X YY1
